Paper: PMC13675956
Source: Rummagene, which extracts columns of genes from supplementary tables. Genes are given as human symbols even where the study used another organism, and not in the table's order.

Column: v1.xml-Table_1-Name
Genes (47): ARIH2, BTRC, CBLB, CUL4A, FBXO8, FBXW7, HECTD4, INPP5D, MAEA, MDM2, NEDD4, NEDD4L, OTUB1, OTUD4, OTUD5, PJA2, RBX1, RNF125, RNF126, RNF144A, RNF157, SIAH2, SPOP, SYVN1, TRAF2, TRAF3, TRAF6, TRIM21, TRIM26, TRIM28, TRIM59, TRIM62, UBE4B, USP1, USP10, USP12, USP14, USP15, USP18, USP2, USP48, USP5, USP7, USP8, USP9X, VHL, ZFP91

Column: v1.xml-Table_1-Substrate
Genes (41): ABHD5, ATF3, CD274, CD47, CEP55, CXCR4, FTO, HDAC1, IGF2BP3, IRAK1, JAK1, KDR, KSR1, LATS2, MAP3K5, MINK1, MTDH, MYC, MYO6, NLRP7, PARP1, PBRM1, PIK3CA, PPDPF, PPM1B, PTEN, PTK7, RACK1, SPI1, SQSTM1, STAT1, STAT2, STAT3, STAT6, TFEB, TRAF2, TRAF6, TRRAP, USP7, YAP1, ZEB1

Column: v1.xml-Table_2-Target
Genes (9): ARPC1B, CD47, MELK, PBRM1, RBX1, STAT1, TRAF6, USP14, USP2

Column: v1.xml-Table_4-E3_DUB
Genes (6): FBXW7, RNF125, TRAF2, TRIM59, USP14, USP7
